Source: Rummagene, which extracts columns of genes from supplementary tables. Genes are given as human symbols even where the study used another organism, and not in the table's order.

Genes (11): C21orf91 ITGB8 IFITM3 IFI6 SEMA3C BST2 RIGI IFI27 DHX58 IFIT3 RSAD2
Column: 41420_2019_235_MOESM4_ESM.xlsx-FDR_0_5-Unnamed_0
Caption: significant differentially expressed genes (DEGs): 1308 upregulated and 737 downregulated (Fig. 2b and Table **S2**)  Table S2-DEGs EVneg vs EVpos

Genes (1119): ANKRD13B WIPF3 UBE2L6 TNNT1 PLA2G4C FKBP11 IFFO2 POU2F2 WFDC2 LINGO1 FGFR3 SLC60A1 IFIT3 KDM7A EXOC3L1 ANKRD34B TAFA3 FUT8 NTM ANKAR GBX2 TRIM22 RASAL1 PCDHB10 TMEM229A FLT4 EHD3 ABHD8 SPINT1 NCOR2 TM6SF1 PMEPA1 SDK2 ARFGAP3 TRMT44 NKAIN1 PPIL6 PNLIPRP3 IL33 EDEM3 PDE2A PCP4L1 SEMA3D LSR LAP3 NR1D1 EMID1 WNT9A KIF26A ARHGAP26 CCNJ ZNF319 CCDC184 PRKAG2 VGF PRKG1 SERINC5 FAM124A SPEF2 FAM162A OAS2 STC1 TLN2 ALOX12B PCDHA4 CCDC126 NFKBIZ WIPI1 NSMAF MAP4K3 FGFBP3 CRABP1 SPATA6L TAP1 ABTB3 PTPN13 SHB GLI1 MMP1 PNMT OPRL1 BST2 GFI1 HEY1 BCL2L1 KCNA2 MEGF11 TNFRSF25 SPSB4 GLIS3 PLD1 SLITRK2 PRDM1 GPC1 SEC24A LAT2 USP53 HERC5 TRIM14 STN1 IL18R1 ISM1 KAZALD1 TMC8 ITPRIP CYP26A1 EBF2 NRP1 POC1B YRDC TAFA2 STX1A CD24 FBXO6 IFI27 AMPD3 IER3 RIMBP3 TFPI2 TPBGL PRICKLE3 AKAP5 PARP16 CD36 TLR5 PLEKHG5 CRPPA CSGALNACT1 LMO2 HACL1 NPTXR NALF2 IFI44 RHOV BDNF FAM184A SORBS1 ASF1A DENND3 PDLIM3 NMUR1 DCBLD2 SPRY1 MAP3K5 PCDHA5 PIGL NXPH3 RIMS4 MAP3K15 CD247 CCNA1 SLITRK5 FRAS1 CLCF1 TMEM158 CGA GRAMD1B PTPRB ITPR2 FZD4 KRR1 GGT1 ZNF432 HECW2 SLAIN1 JAG1 CHSY3 TYW1B ATG9B PPOX INHA PAIP2B COL9A2 ENPP4 E2F5 TBC1D2 TRIM62 PARP12 OVOL2 IGFBP3 ZBTB33 SLC27A2 MAP6 SLC30A3 TMEM233 H4C8 IL11 S100A2 PRRT3 UST CBLN3 TGIF1 IGFBP5 PCDHB7 HORMAD1 RIMBP3B NRARP CLGN CDHR1 MON1A SDC2 POLR3A IL7R VSTM2B MERTK KIF6 TNFAIP2 GRIN1 BTBD8 PDGFRL GRIK3 HBEGF SLC43A2 NABP2 RASGEF1C MESP1 AGAP2 JAM2 RTBDN H2BC18 COL14A1 SYT14 FCHSD2 SERPINB8 IRAK2 BATF2 TMEM102 RYR1 HBQ1 CEP170 SPARC NEDD9 LTBP4 GPT COL19A1 CCT6B PDE3A TNFAIP3 SPP1 PLK2 SLC17A5 EPHB6 HSD11B2 RIDA ATOSB IFIT1 KCNJ11 CDH18 FABP5 SLC35C1 CDC42EP2 RASSF2 ISLR ZHX1 C3orf62 OCA2 CCDC88B QPCT IL1B EPOR IGFL4 PER1 RAG1 EVA1C ATP8A2 TTC21A FAM234B MDGA1 GOLGA7B MMP24 SDCBP2 NYAP1 RUNX1T1 DPYS BHLHE22 USH2A SPOCK3 NKX2-1 GPM6A PLXDC2 TSLIG3C FASTKD2 MBNL3 PLEKHA7 UNC5B BMERB1 TSPAN18 CFAP45 NR6A1 WNT1 TM7SF2 SLC16A2 IFITM2 FOLH1 CRACR2A ABCA8 DNM1 CHRM3 GCLM LRRC34 MRPL53 RDH10 INHBA STEAP2 DTWD2 ATP6V0D2 SCARA3 TNFSF13 SYT6 MINAR1 CT45A10 SEMA4B RMDN2 ANKRD42 GALNT16 HCN1 ITGB4 MYO5B RUNX3 ATP8A1 DNMBP S100A16 XIRP1 FAT4 RASGRP2 PRPH SHH SIDT1 MISO1 KCTD12 KCNJ12 PLXNA4 SP110 OAZ3 IFI35 UBAP1L TP53I3 ENPP3 DCLK1 GPR156 ZNF841 ERO1B GNG11 SLC24A4 EEA1 RHCG TFPI SLC31A1 NR4A3 ERAP1 EGLN1 SUSD4 PKP3 IFIT2 SAMD11 ALX4 LRRC17 PTHLH OAS1 ODAD3 PRSS16 H2BC12 MMP9 IGDCC3 NOG ECEL1 ZNHIT2 PAX5 RBPJL CHMP1B WWC1 OR2W3 RSAD2 NHS ZNF219 SCN8A SLCO3A1 PCOLCE2 SCG2 MANSC4 INSM2 THEM5 IKBKE SLC44A5 SPEF1 COQ10A PTTG1 MYO16 BRAP ADRA2A MN1 MRM1 TSPAN33 RERG SORL1 IFI6 ETNPPL KCNH8 RHOF SPOCK1 SEMA3A SLC7A11 STK26 ZNF365 ABI3BP SPR NUAK1 CT55 CDK5R2 CCDC69 ALPL TEX9 POMC ZBTB45 SERPINI1 SEMA6D CYS1 NETO2 NLRP1 CCPG1 GPR160 ZNF525 CRTAC1 ADGRE2 BACH2 NFKB2 CFAP298 PTPRD RBM47 TRIM5 ANO5 CRYM USP18 PLK3 DECR1 TMEM255A FHOD1 IFITM3 MRGPRX4 MICAL2 COXFA4L2 SLC39A8 PRKCQ PDE5A APOL1 SERTAD1 SLFN5 C1S H3C10 RSPH3 LURAP1L NMB INAFM2 LRRC32 DDX60L PCDHAC1 GREM2 TBC1D10C PLAUR GRM4 FYB1 HS3ST3B1 CADPS FZD5 EPHA6 ALDH5A1 VPS37D RGS5 KCNQ3 CLDN1 ICA1 FUCA1 ZNF114 IGSF9 ADGRL3 BMP6 KICS2 RTP4 TIMP1 CXCL3 KLF5 RGS2 CCDC24 RHOU TLR3 NEK5 DKK1 EEF1AKMT4 HLX SCN9A FCRLB PLAC1 ACVR1C ANKRD29 GLIPR1 MRPS12 CDH19 ADRA2C FOXO4 FGD5 SFRP5 EVPL CFAP96 PTPRO RAI2 C3orf80 PLCH1 HINT3 LTBP2 SIRPB1 CRYBA2 HOXD10 SGK1 PSMB8 RASD1 ALOXE3 TMEM106A NGFR APOLD1 SLC8A1 CTLA4 FZD8 ADGRB2 TNFRSF19 GFRA1 FOXA1 SCARA5 MSX1 PLEKHA5 SEMA6A ATP12A IL7 NDNF TNFRSF10A FGD6 DTNA SOCS2 CCL20 DYNLT3 PTGS2 TBKBP1 ZNF596 NPPC NTRK3 KLHDC8A SAGE1 CD274 HTN3 TNS1 INPP1 HLA-A CACNA1C CYP1A1 NMRK1 CCDC71L HELZ2 CEMIP SRXN1 DLG3 TRMT1 DLX6 TOGARAM2 SPTB MAN2A1 STRA6 MRAS HELT SEMA5B TRPM6 SMPDL3B MICA PPM1L GRIP2 LRRC2 ZNF554 TMT1B CPE MET PITX2 RGPD8 RASIP1 COL5A3 ZNF622 ZNF570 ARSA TDRD5 SPINK2 MAST4 ITGA11 ADAMTS3 FOSL2 PWWP3B STK17A IL27RA KCNB1 GLIPR1L2 DPH2 SIRT5 SPRR2D RSPH4A CEMIP2 CTNNA2 ASB4 ENDOG DAGLB IGFN1 CABP1 KCNC3 NEXN LRP10 SLC29A3 TRIM67 DAPK2 SEMA3G PACC1 GLB1L2 FAM171A2 SLU7 TBC1D19 FDX1 GDF6 DNAJB4 TSPAN12 ZNF568 SORCS2 SYT7 SLCO4C1 ZSWIM5 EME2 GAL3ST1 WDR97 RIMS2 KCNN4 CCL18 CA2 LHX1 SLC48A1 DIPK1A RTN1 SYT5 COL1A1 DNAJC5G GDF7 ZNF157 ISG15 NELL1 TCHH ZSWIM4 CPA4 HLA-C H2BC21 GABRA5 NTRK2 NRG2 CFHR1 LAMC2 MECOM LSG1 HSPA12B CDC14A CENPV BMP2 SLC30A4 TEC GCH1 SNCA TMEFF2 IL15RA NCEH1 TOMM40L HS6ST3 PSTK HERC6 KYNU TSPAN1 SMCO4 GUCY1A2 SLC30A10 CHRNA3 CRB2 CFH STUM POM121L2 EML1 HMSD EPDR1 PIK3IP1 FBXO27 CXCL1 BTD LRRC4 IFITM1 ITGA7 H2AC25 SLIT1 DHRS2 PUS3 CXCL10 SMOX TGFA BEND7 EHD1 PLSCR1 H2AC11 AKR1B1 IL36G SLCO5A1 JUNB ARAP2 MYO7A SLIT2 CXCL2 GPLD1 SLC22A17 RIGI BTG1 DACH1 EDIL3 TGFB1 RASGRF2 MLC1 ODC1 LY6G5C CHRDL2 MYO1D H2AC6 MTF1 SEMA3F SMIM3 ATOSA PECAM1 GRN NAMPT CAMSAP3 IL12A MEI4 UBALD1 TSSC4 COBL SATB1 PSMB9 RAB37 CPNE5 FBN1 PHLDA1 MUC1 LAMA3 ARRDC3 CTCFL NPBWR1 DNER SPATA2 DOK6 EFNB2 GPR3 CGB2 MYO18A CCDC88C NMI CYP27B1 ST3GAL6 ARHGEF16 STYXL1 HOXD13 SPAG1 NR4A2 CAMK2B CACHD1 NHERF1 KIF27 ROBO3 DTX1 PARP10 PPM1J CD55 ALS2CL RNLS MED12L SULF1 UTP20 AVPI1 SLC35D3 STARD8 PARP14 NBPF4 PDE4D ASAP3 IRF5 CRABP2 BTN3A3 ZNF528 IGDCC4 RYR2 KCNA7 AQP6 TGM1 ADAMTSL3 ABHD15 TMEM132E NCOA1 ACTR3B MYRF KCNH1 TRANK1 TRIM58 CREM PAGE4 TMEM151B B4GALNT1 RNF123 CNBD2 PTP4A1 SNRPB2 TMEM178B PARP9 ANKRD31 DPYSL3 CEP126 SUPV3L1 DUSP16 PAPPA GDF11 RASGRP1 MAP2 FAM131C CMPK2 EPB41L4B CHRNA5 OASL SAT1 PROX1 SLC1A2 ISG20 ZBTB7B ROM1 CYFIP2 ABHD17C FAM171A1 PRKD3 FBXO32 BLACAT1 TMC7 NTRK1 H2BC26 NFASC TLL2 STX11 SPTBN4 ZFAND2A SERPINE1 TYSND1 KCNJ2 PDGFRA CARNMT1 FGF9 PLCD3 NIPAL2 PHKA1 ST8SIA6 CTSS COL13A1 RAPGEF1 SLC9A5 HLA-F CLSTN2 YBEY NTSR1 OPRK1 MCOLN2 SUGCT HOXA13 PRDM13 ANKS6 MATN4 CDX2 BMPER EPSTI1 LRRC71 C1R CXCL8 PURG CSNK1G1 CDK14 LANCL3 PBLD IQGAP2 MCTP1 LIN7A ADAMTSL4 PPP1R9A DIPK2A GCNT4 CDH22 FNDC3A ZNF628 MYLK4 SFRP4 IFI44L FOSB SLC16A6 RUSC2 ESYT3 DLL4 SERPINA1 NMT2 EVX2 CD1D CLU NEFL MIF4GD GRIP1 LIF TMBIM1 DNAAF3 TFEB PINLYP ANKRD20A1 PCCB MYORG ANKS1B RSAD1 RANBP10 PCSK5 SPNS2 RFPL2 NLRC5 HLA-B ST8SIA4 KRT23 KCNT1 KSR1 SP9 SP140L FIBCD1 PCOLCE FOXA3 SHISA2 ARMC5 GLRB C3 JADE3 IKZF2 GDPD1 SERPINB2 CD200 ADGRB1 FAM43B WNT11 DNAAF1 RELB ZC3H11B MTHFD2L ACHE LGALS3BP LIAS RIMKLA IDH1 GABPB2 N4BP2 KIF5A ELL2 VGLL3 NOX4 OAF DUSP6 TAFA5 HEBP2 EOMES S100A13 GPER1 H2BC15 WNT16 CDH24 SYTL3 DEPTOR BEND6 NPC1 RAP1GAP DTX4 CNST STEAP1 SLC35F1 H2BC5 UTP25 NR4A1 IGFBP4 TP53I11 PATL2 EBF3 H4C9 RASL11A PDE10A CFAP99 ART3 THBS2 CHRM4 ALCAM SLC4A9 ARHGAP39 IZUMO4 HTN1 KCNK13 SLC4A8 EML6 SLC22A23 CXCL11 ROPN1L DNAH7 HTR7 PDGFD NUDT17 DPEP2 HIC1 MTUS2 MLLT11 SIDT2 PIERCE1 GABBR2 SMKR1 CACNA2D4 TP53INP2 LONRF3 HOXD9 FNDC1 PSD IL24 VEGFC EPHA4 GPR37L1 GADL1 IRF1 CBLN2 FGD4 NDRG4 HSD17B6 B2M DFFB ZNF616 KCND1 FOXO1 CACNA1A CREG2 EMILIN3 KRT17 CA11 HEATR5A ACTL8 PGM2L1 ARX LYPD6B PSD4 TMEM255B SAMHD1 DLK2 CORO2B COL12A1 CHST7 HAPLN2 EN2 MAST1 ADAM33 MOB3B CDR2L RILP FAM221A BIRC3 BCAS4 ADD2 SEMA4G CXXC4 ZNF883 EPHX4 LRRN2 H1-2 UNC13A TARS3 SMPDL3A ARRDC4 LMO1 FAM9B SAMD15 ZNF48 MFSD6 TENM1 GBX1 PLPP6 IFIH1 LHX9 CES3 F12 ZDHHC22 GSG1L OAS3 F8 RELN POPDC1 NTS ADAMTS1 TEX13C RPS6KA6 SRD5A3 CTXN1 DUSP1 ABCA3 XAF1 NEGR1 DCDC2 DENND6B CYP4V2 CHGB ZNF165 RBP4 ITGA1 MLKL FGFR4 PAFAH2 MAP7 PPM1H B3GAT2
Column: 41420_2019_235_MOESM5_ESM.xlsx-up_1308-Unnamed_0
Caption: were identified between BORneg and BORpos (737 downregulated and 1308 upregulated; including BORIS; Table **S3**)  Table S3-DEGs BORneg vs BORpos

Genes (675): MELK ELK3 TNS3 GNG4 SNX21 ZCCHC24 DPYSL4 ZNF367 SPIRE2 SCML4 MIA TMSB15A CST1 BCHE PDZD4 GLI3 HIRIP3 APH1B AGT GSN FGF14 ITIH6 SEMA4F NRBP2 AKAP12 ETS1 FEZ1 CEP112 MRTFB CARHSP1 SPC25 AGFG2 GINS4 GAS7 RBPMS GNAO1 MOXD1 NIBAN1 TAB3 KIFC3 TFAP2A TMEM38A ANK2 DDR2 FAM110A SLC10A4 TMEM45A COL16A1 ANXA2 C21orf58 CENPA MATN3 PLXNB1 MTSS2 KYAT3 GPR12 CPM UNG RAC3 TPM2 CREBL2 CLDN23 ICMT ANO10 PRMT2 NCAM1 GYG2 CSPG5 FBLN7 SKA3 PYROXD2 DUSP15 GPC2 STK32A NRM RPS6 TYMS GIPC1 MGAT5 CBX5 COL9A3 HLA-DPA1 IMMP2L ADAM23 SLC25A1 PRSS23 DPYSL2 TMEM47 CRTAP EPHA3 SCMH1 AIG1 PREX1 SCAPER NDRG2 PNMA6A CNN2 PIEZO2 MAN1A1 PAGE1 BMPR1B RBBP7 SESN3 KNL1 RCBTB1 MTSS1 BOK RIN2 CYB5R1 CPVL CELF2 XYLB TCEAL8 EIF4E3 FLNC CERT1 PKNOX2 UNC13C TMEM240 CAMKK1 ITGB1 ANLN SGSH LDLRAP1 MXD4 B4GALNT4 RCN2 RAB3D PLCB4 CAVIN3 SCARF2 PLPPR2 HABP4 TMEM98 VCL PDK3 TLX2 SLC24A5 GINS2 GREB1 DOCK1 CYP27A1 NANOS1 MBOAT2 SHCBP1 PABPC5 ST6GALNAC4 RGS3 FSTL3 FXYD3 TUBB2B NUPR1 TRPM4 PMP2 SMAD3 NMNAT2 CD59 ZWINT EXTL1 CAND2 DAPK1 NEK6 RARB SLC36A4 ESRP1 NEURL1B SNAI2 NPC2 NOTCH3 DISP1 FKRP WTIP ACAP3 GSDME LPCAT2 SH3D19 GPR137C ST8SIA1 UBE2T ROPN1 COL8A2 PCNX2 PIMREG AGBL5 TRIOBP EEF1A1 FLCN CALM3 EVL CDC42EP5 RPLP1 SMAD9 C10orf90 ACACB ARHGAP20 CENPI CA8 TBC1D4 RGS9 CYLD EFR3B C1QTNF2 MGP GRHPR ATP2A3 SPATA20 MFAP3L COMMD10 CLIC4 GNAS MVK HAPLN3 RAPGEF4 KITLG MORC4 PLPP2 TENT5B TSPAN15 GPX8 SLC44A2 DEPDC7 IQGAP3 MGST3 KIF11 APOD RNF157 NFATC2 PEA15 NKX3-2 RPS12 SERINC2 S100B HMGB2 PALLD TIAM1 XYLT1 TMEM8B ALK LGI3 IL17RD FAM111B KRT27 IRX6 SEMA3E TOP2A SGCB PMM1 CENPF SPC24 TTBK2 SFXN3 APLP1 CDKL5 MYH10 SPIDR PARVB C2CD4C DHCR7 PKD2 CSRNP3 KIF24 RPSA RPL15 EVA1B BEX3 ARHGEF9 PLCG1 ARHGEF40 SIVA1 SHC2 RFX2 NIN ALDH1A3 MPRIP EHBP1L1 BAALC GZMM SKIC8 ZFYVE21 SV2A LDLRAD4 WNK4 GSTM3 ACYP1 GRAMD2A LMNB1 PTAR1 CARD10 GFPT2 LMF2 ZBTB46 MLANA SSBP2 CAV2 KLHL23 ANKRD33B LAMA4 RBPMS2 EXTL2 EVI5L VANGL2 CLCN5 ARHGEF39 SCPEP1 TMEM106C CTNNBIP1 TGFBR2 TFDP1 MXD3 RPS3 SMARCA1 RBMS3 STON1 TCF7L1 E2F8 NAALADL2 NME4 RPS2 SLC29A4 TFAP2E SRGAP2B CHST12 HRH2 NUSAP1 PUSL1 THEM6 ASB2 CDCA7 TCF19 MCC SOX6 NUCB2 HMGCR FAM114A1 KCNN1 CD302 CCNE2 EGF LRRC45 CCNA2 SEL1L3 CTHRC1 FKBP9 ATOH8 LGMN CROT EBP INTS6L PODXL2 MYEF2 IRX3 MFSD12 C8orf48 MAPRE3 APOBEC3B PAPSS1 UBE2E2 PPFIA4 WDR76 HPSE CCDC50 KIAA1755 CYBA ARHGAP33 FHL1 FAM89A ARSL EXPH5 DCHS1 KBTBD7 CCDC102A AP1S2 RAB40B IFT81 RRM1 KIAA0930 ROGDI PCDH7 TSPO KDR ITIH5 TOX2 KIF18B ID4 FIGN CRYL1 STXBP6 TIMP2 TENT5C HDAC11 CYGB YWHAQ TSPAN11 CYB5R3 PKMYT1 LRRK2 DIPK1C CUBN LGALS1 SYNC CACNB4 BRIP1 PAOX MYBL2 SLC25A23 AMOT TCAF2 H2AX ITGA2B SNTA1 HADH ANXA6 RPS4X ENPP1 SKP2 AMPH TOX3 FAM43A SLC2A4RG HELLS SLC12A4 RPLP0 ANXA5 ADAM9 KREMEN1 LCAT NBL1 CADM4 GTF2IRD1 LGALSL MLEC TRIM45 ADM2 PNMA2 RPL13A GARNL3 ZBTB8B SNX24 CD44 VIM FAM167B VAMP5 PAQR8 TSEN15 AEBP1 RIPOR2 PYCR1 FNDC10 CEP57L1 BNIP3 CTNNAL1 CYBRD1 LOXL4 ZFP36L1 ARHGAP31 FBXL16 TCF15 NAT14 RHNO1 SYNM BNIP3L GASK1B MCUB TSC22D3 FCHO1 LGALS3 S100A10 MTMR11 CBX7 SORBS2 CCHCR1 SELENON CASKIN1 LAMP3 LHX6 IL11RA ARHGEF3 EMP3 MYO1C CYTL1 SGCD B3GNT7 ARHGEF19 NCALD NFIB POGLUT3 FMNL2 SCRG1 HSD17B8 VWA1 VPS51 STAP2 AIF1L MAT1A LRRN4CL RPS3A USP44 RPSA2 ENAH LEPR ASPM CDKN3 INSR CDKN2C ZNF512B ADI1 STMN1 GALNS DHFR SYDE1 SFTPC LYSMD4 TXNDC5 YBX2 PLP1 MAD2L2 BOC RAB4B EPB41L1 FSTL1 CCNG2 PLPP1 PNMA3 P2RX7 GNS QDPR NDC80 MAPK3 KCNJ10 CX3CL1 RIMKLB DSTN SNAPIN MMP2 BARD1 TRPM8 CAP2 ARID5A NFIA IDH2 ATRNL1 CHAF1B CDCA3 GNB5 MDFI PDK1 FBXO43 SNN RPL5 PTPRC CNIH2 FBXO5 UCHL1 RECK ENPP2 FBXL2 IGSF8 RDM1 C12orf75 DYNC2I2 PCLAF SUSD5 PELI3 MXRA7 OGFOD3 TSEN34 TGIF2 CLCN4 RCN3 RCAN3 VEGFB CCNG1 ABCA5 PLCB1 AKAP6 L1CAM SRRM3 TUBG2 LAD1 PGAP1 MPP1 IFT25 KIF5C LLGL1 ACSF2 GJC1 SCML1 TMEM59L FAM81A TSHZ1 GRTP1 GNG7 PER3 PLTP C1QL1 FZD2 CD82 TMCC2 LUM DKK3 FOXRED2 ETNK2 SLC6A9 COL6A2 DGAT2 LZTS1 EFNB3 RPS27A LRP3 OLFML3 SOBP TTYH3 RNF150 MEIS3 FBXO44 BPHL JPH4 NINL TEX19 MYLK CORO1A SLC9D1 FOXN3 RPL10 RLBP1 ZDHHC12 PARD6G MICALL2 NCAPG RPL12 ABLIM1 XKR5 FNDC4 MAP1LC3A MS4A7 LBH MAP7D2 PGF THEM4 MSRA PLSCR4 TEKTIP1 AP4S1 PRKCD ADAM12 FZD7 KIF15 CNTN6 ACP5 NACAD SLC26A2 LAGE3 TMBIM4 PLXND1 PXMP4 TEDC2 CD40 SMPD3 FCGRT MEX3D ASB9 ALDOC GRAMD2B CNTFR ERCC2 FBLN2 GNG2 MFGE8 ZHX3 ACSS2 KANK2 KIRREL1 CALD1 MAGED2 PHKB
Column: 41420_2019_235_MOESM5_ESM.xlsx-down_737-Unnamed_0
Caption: were identified between BORneg and BORpos (737 downregulated and 1308 upregulated; including BORIS; Table **S3**)  Table S3-DEGs BORneg vs BORpos

Paper: PMC7026120
